Gene lists read by software from the paper's tables and supplementary files (Rummagene). Names were converted to human gene symbols, whatever the organism studied; row order is not kept.

Genes (14): CC2D2A CETP CXCL8 CYP51A1 DRC9 KLHL6 LPL LYRM2 NLRC5 PACRG RBFOX3 RCAN2 SMURF1 ZNF613
Column: 1753-6561-3-S7-S92.nxml--Gene
Caption: Of the **1**  The 14 measured genotypes results for HDL-C significant at a 1% FDRCETPHRNBP3SMURF1KLHL6NLRC5LPLIQCGZNF613RCAN2CYP51A1IL8PACRGCC2D2ALYRM2

Paper: PMC2795996
